Source: Rummagene, which extracts columns of genes from supplementary tables. Genes are given as human symbols even where the study used another organism, and not in the table's order.

Genes (10): COX10 DCAF4 LSM5 NDUFA2 PTGS2 QKI RBM8A SDHD TGOLN2 TIMP1
Column: biomedicines-10-01720.nxml--Gene; biomedicines-10-01720.nxml--Unnamed_0
Caption: 5-year survival times of colon adenocarcinoma patients and rectum adenocarcinoma patients, as displayed in **Table 4**  The prognostic relationships between high and low expressions of specific genes involved in drug resistance to the overall survival of colon and rectum adenocarcinoma patients. Five-year survival factor obtained from the Human Protein Atlas (https://www.proteinatlas.org (accessed on 18 May 2022)) [32]GeneNDUFA2SDHDLSM5DCAF4COX10RBM8ATIMP1QKITGOLN2PTGS2

Paper: PMC9312838
